Paper: PMC7386329
Source: Rummagene, which extracts columns of genes from supplementary tables. Genes are given as human symbols even where the study used another organism, and not in the table's order.

Column: v1.xml-Table_3-Cell_abundance_by_IHCstaining
Genes (6): AIF1, CD163, CD4, CD68, CD8A, NCAM1
